Source: Rummagene, which extracts columns of genes from supplementary tables. Genes are given as human symbols even where the study used another organism, and not in the table's order.

Genes (502): ABRACL, ACTB, ACTG1, ACTN1, ACTN4, ADA, ADSL, AHNAK, AIRE, ALDOA, ALOX5AP, ANAPC11, ANP32B, ANP32E, ANXA1, ANXA2, ANXA5, ANXA6, AP2S1, APOBEC3C, APOBEC3G, ARF1, ARF5, ARHGDIA, ARHGDIB, ARID5B, ARL6IP5, ARMH1, ARPC2, ARPC3, ARPC5, ARPC5L, ARRB2, ATM, ATP1A1, ATP2B1, ATP5F1A, ATP5F1B, ATP5F1C, ATP5F1D, ATP5MC2, ATP5MC3, ATP5ME, ATP5MG, ATP5PB, ATP5PD, ATP5PF, ATP5PO, ATP6V0B, AURKAIP1, B2M, BBLN, BIN1, BIN2, BIRC5, BLVRA, BRK1, BSG, C12orf57, C12orf75, CALM1, CALM3, CALR, CAMK4, CAP1, CAPG, CAPN2, CAPZB, CARHSP1, CASP4, CCDC167, CCR10, CCR4, CCT5, CD3D, CD3G, CD52, CD53, CD74, CD82, CD99, CDC123, CDC42, CDC42SE2, CDCA7, CDK2AP2, CENPF, CENPM, CFL1, CHCHD2, CHMP2A, CHURC1, CISH, CLIC1, CLK1, CLTA, CLTB, CLU, CNN2, CORO1A, COTL1, COX5A, COX5B, COX6A1, COX6B1, COX7A2, COX8A, COXFA4, CST3, CST7, CSTB, CTSB, CTSC, CTSD, CTSS, CYBA, DBI, DCTN2, DCTN3, DDIT4, DDX46, DEK, DIAPH1, DNAJC15, DOK2, DSTN, DUT, DYNLL1, DYNLRB1, EEF1G, EID1, EIF3A, EIF3F, EIF3I, EIF3K, EIF4A2, EIF4B, EIF4H, ELOC, EMP3, ENO1, EVI2B, EZR, FCMR, FDFT1, FLNA, FNBP1, FOXP1, FTH1, FUS, FXYD5, FYB1, GAPDH, GBP2, GET3, GIMAP1, GIMAP5, GINS2, GLIPR1, GLIPR2, GLUL, GMFG, GNAI2, GNAS, GNB2, GNG5, GPR183, GSTK1, GSTP1, GTF3C6, GUK1, GYPC, GZMA, H1-2, H1-3, H1-4, H1-5, H2AC6, H2AJ, H2AX, H2AZ1, H2AZ2, H3-3A, H4C3, HBB, HCLS1, HIGD2A, HINT2, HLA-A, HLA-DPA1, HLA-DPB1, HLA-DQA1, HLA-DQA2, HLA-DQB1, HLA-DRA, HLA-DRB1, HLA-DRB5, HMGA1, HMGB1, HMGB2, HMGN2, HNRNPA2B1, HNRNPA3, HNRNPF, HSP90AA1, HSPA5, HSPA8, ID2, ID3, IDH2, IER3IP1, IFITM2, IGBP1, IL2RG, IL32, IL6ST, IL7R, IQGAP1, ISG15, ISG20, ITGB1, ITGB2, ITGB7, ITM2A, ITM2C, JAKMIP1, JPT1, JUNB, KRAS, LAMTOR2, LAT, LCP1, LDHA, LDLRAP1, LEF1, LGALS1, LIMS1, LMAN2, LMNA, LMNB1, LMO4, LRRFIP1, LSM4, LSP1, LY6E, LYZ, MACROH2A1, MAML2, MBNL1, MDH1, MDH2, MICOS10, MIS18BP1, MKI67, MRPL28, MRPL51, MRPL54, MRPS12, MSN, MT-ATP8, MT-ND3, MT-ND4, MT-ND4L, MT-ND6, MTPN, MYADM, MYDGF, MYH9, MYL12B, MYL6, MYO1F, MYO1G, MYOM2, N4BP2L2, NASP, NBEAL1, NCOR1, NDUFA11, NDUFA12, NDUFA13, NDUFA3, NDUFA6, NDUFAB1, NDUFB1, NDUFB10, NDUFB11, NDUFB3, NDUFB8, NDUFB9, NDUFC2, NDUFS6, NDUFV2, NELL2, NFKB1, NHERF1, NIBAN1, NPDC1, NUDT1, NUDT5, NUSAP1, OGT, OPTN, OSBPL8, OSTF1, P4HB, PARK7, PARP1, PDCD4, PDCD5, PDE7A, PDIA3, PDIA6, PFKL, PFN1, PGAM1, PGK1, PGLS, PHF19, PI16, PIM2, PKM, PLAAT4, PLP2, POLR1D, POLR2E, POMP, PPIA, PPIB, PPM1G, PPP1CA, PPP1R12A, PPP1R18, PPP2R5C, PPP4C, PRDX1, PRDX3, PRELID1, PSMA4, PSMA5, PSMA7, PSMB1, PSMB10, PSMB2, PSMB3, PSMB6, PSMB8, PSMB9, PSMC4, PSMC5, PSMD8, PSME1, PSME2, PTPRCAP, PTRHD1, PTTG1, PYCARD, RAB1B, RAB5IF, RABAC1, RAC2, RAD21, RALY, RAN, RASA2, RBM3, REEP5, RGS19, RHOA, RHOG, RILPL2, RNASEH2B, RNASET2, RPA3, RPL13A, RPL17, RPL21, RPL22, RPL26, RPL30, RPL32, RPL34, RPL35A, RPL36, RPL36A, RPL37, RPL37A, RPL38, RPL39, RPL41, RPS10, RPS12, RPS15A, RPS20, RPS21, RPS27, RPS28, RPS29, RPS8, RRM2, RWDD1, S100A10, S100A11, S100A4, S100A6, S100A8, S100A9, S1PR4, SAT1, SATB1, SCAND1, SEC11A, SEC11C, SEC61B, SELL, SELPLG, SEMA4D, SF3B5, SH3BGRL3, SH3BP5, SHISA5, SHMT2, SIT1, SKA2, SLC25A3, SLC25A5, SLC25A6, SLC2A3, SMC4, SNRPB, SNRPC, SNRPN, SOCS3, SPN, SRGN, SSR2, SSR3, SSR4, STMN1, SUB1, SUPT4H1, TAGLN2, TALDO1, TAP1, TBCB, TC2N, TCF7, TIMP1, TKT, TLE5, TMED9, TMEM120A, TMEM50A, TMPO, TMSB10, TMSB4X, TMX4, TNFSF10, TOMM7, TPI1, TPM3, TPM4, TRAPPC1, TRIR, TSC22D3, TSPO, TUBA1B, TUBA4A, TUBB, TUBB4B, TWF2, TXN, TXNDC17, TYMS, UBB, UBC, UBE2A, UBE2L3, UBE2L6, UBE2N, UBXN1, UCP2, UFC1, UQCRC2, UQCRFS1, UQCRHL, VAMP2, VDAC1, VIM, VSIR, WAS, WASF2, WASHC3, WDR1, YBX1, YWHAB, YWHAE, YWHAH, YWHAQ, ZBTB20, ZNF90, ZNHIT1, ZYX
Column: NIHMS1546021-supplement-SourceData_Fig3.xlsx-Fig_3e-Unnamed_0

Genes (1323): AAK1, ABCF1, ABLIM1, ACAA1, ACAA2, ACADVL, ACAP1, ACLY, ACOT7, ACP5, ACTB, ACTG1, ADAM19, ADD3, ADGRE5, ADIPOR1, ADRM1, AGPAT2, AGPAT3, AGTPBP1, AHCY, AHI1, AHNAK, AHSA1, AK2, AK6, AKAP9, AKIP1, AKR1A1, ALAS1, ALDOA, ALDOC, ALG3, ALOX5AP, ALYREF, ANAPC11, ANAPC16, ANKRD12, ANKRD37, ANP32E, ANXA2, ANXA4, AOAH, AP1S1, AP2S1, AP3S1, APBB1, APEX2, APH1A, APOBEC3G, APOL2, APOL3, ARF1, ARF3, ARF4, ARF5, ARGLU1, ARHGAP11B, ARHGAP15, ARHGAP31, ARHGDIA, ARHGDIB, ARID5A, ARL4A, ARL6IP5, ARLN, ARPC1B, ARPC2, ARPC3, ARPC5, ARPC5L, ASB1, ASF1B, ASH1L, ASL, ASPM, ATF5, ATF7IP, ATM, ATOX1, ATP1B3, ATP23, ATP2B1, ATP5F1B, ATP5F1D, ATP5MC1, ATP5MC3, ATP5PF, ATP6V0B, ATP6V0C, ATP6V0E1, ATP6V1D, ATP8B2, ATPAF1, ATRX, AURKA, B2M, B4GALT3, BACC1, BAD, BAK1, BANF1, BATF, BAX, BCAP29, BCKDK, BCL2, BCL2A1, BCL2L1, BCL2L12, BCL3, BHLHE40, BID, BIN2, BIRC3, BIRC5, BLOC1S2, BLTP1, BNIP3, BNIP3L, BOLA3, BOP1, BPTF, BRK1, BRMS1, BST2, BTF3L4, BTG3, C11orf24, C12orf57, C19orf53, C21orf58, C8orf88, CACYBP, CALM2, CALM3, CAMK1, CAMK4, CAPG, CAPN1, CAPNS1, CARD19, CARHSP1, CASP7, CASP8, CBFB, CBR1, CCDC167, CCDC69, CCL17, CCL22, CCNA2, CCND2, CCNI, CCR10, CCR4, CCR7, CD151, CD2, CD2BP2, CD37, CD38, CD3D, CD46, CD52, CD53, CD59, CD63, CD68, CD69, CD7, CD74, CD83, CD84, CD99, CDC25B, CDCA4, CDCA5, CDCA8, CDIP1, CDK1, CDK2, CDK2AP2, CDK5, CDK6, CDKN1A, CDKN1B, CDKN2A, CDKN2C, CDKN3, CDS2, CDT1, CEACAM1, CELF2, CENPA, CENPE, CENPF, CENPH, CENPM, CENPN, CENPU, CENPW, CEP55, CFL1, CHAC2, CHCHD1, CHCHD10, CHCHD2, CHCHD5, CHD1, CHKB, CHMP2A, CHMP5, CIAO2B, CIB1, CISD1, CISD2, CISD3, CISH, CITED2, CKAP2L, CKLF, CKS1B, CKS2, CLIC1, CLIC5, CLN6, CLNS1A, CLPP, CLSPN, CLTA, CLU, CMC1, CMC2, CMTM3, CMTM6, CNOT9, CNP, COA1, COA3, COA4, COMMD4, COMMD5, COMMD6, COMMD7, COPS3, COPS7A, COQ9, COTL1, COX14, COX17, COX20, COX4I1, COX5A, COX5B, COX6A1, COX6B1, COX7A2, COX7B, COX8A, COXFA4, CRBN, CREB3, CREB3L3, CREM, CRTAP, CSF1, CSF2, CSRNP1, CTLA4, CTSA, CTSB, CTSH, CTSL, CTSZ, CXCR4, CYB5A, CYBA, CYBC1, CYC1, CYCS, CYSTM1, DAP, DARS1, DAZAP1, DBI, DCAF11, DCPS, DCTPP1, DDA1, DDB2, DDIT4, DDX17, DDX39A, DDX5, DENND6B, DERL1, DESI1, DGCR6L, DGKA, DGKZ, DHFR, DLD, DNAJA1, DNAJC1, DNAJC15, DNAJC9, DNPH1, DOHH, DPH3, DPM2, DPP3, DPYD, DRAP1, DTYMK, DUSP4, DUSP5, DUT, DYNC2I2, DYNLL1, DYNLRB1, EBNA1BP2, EBP, ECHS1, EDF1, EEF1A1, EEF1D, EEF2, EFHD2, EIF1AY, EIF3A, EIF4A2, EIF4A3, EIF4B, EIF4EBP1, EIF5A, EIF6, ELAVL1, ELF1, ELF4, ELOB, ELOC, ELOF1, ELOVL1, EMC9, ENO1, ENO2, EOLA1, EPB41, EPC1, EPHA4, EPSTI1, ERAL1, ERH, ERI1, ERO1A, ETHE1, ETS1, ETV7, EVL, EXOSC4, EZH2, FABP5, FADD, FAM110A, FAM162A, FAM174C, FAM177A1, FAM32A, FAM89B, FANCI, FAS, FAU, FBLN7, FBXO6, FBXW2, FEN1, FHOD1, FIBP, FKBP1A, FKBP2, FKBP4, FKBP5, FLNB, FLOT1, FLT3LG, FMNL3, FNBP4, FOSL2, FOXP3, FTH1, FTL, FUNDC2, FUOM, FURIN, FUS, FXYD7, FYB1, FYRD1, GADD45G, GAPDH, GBP1, GBP2, GBP4, GBP5, GCC2, GCH1, GCHFR, GDE1, GEMIN6, GEMIN7, GET3, GFER, GFUS, GGCT, GGT1, GIMAP4, GIMAP7, GINS2, GK, GLG1, GLIPR1, GLTP, GM2A, GMNN, GMPPB, GNA15, GNB2, GNG10, GNG2, GNG5, GOLGA4, GOLT1B, GON7, GPAA1, GPI, GPN3, GPR137, GPR183, GPR35, GPX4, GRINA, GRN, GRPEL1, GSDMD, GSTK1, GSTO1, GSTP1, GTF2A2, GTF2H5, GTF3C6, GTSE1, GUK1, GYPC, GZMA, H1-10, H1-3, H1-5, H2AC20, H2AJ, H2AX, H2AZ1, H2AZ2, H3-3B, HAPLN3, HAUS8, HCFC1R1, HDAC3, HDDC3, HDGF, HDLBP, HELB, HIF1A, HILPDA, HINT1, HLA-A, HLA-DMA, HLA-DRA, HLA-E, HMGB2, HMGB3, HMGN1, HMGN2, HNRNPA1, HNRNPA2B1, HNRNPAB, HNRNPC, HPGD, HPRT1, HRAS, HSBP1, HSD17B12, HSP90AA1, HSPE1, HTRA2, ICAM1, ICMT, ICOS, IDH2, IER3, IER5, IFI27L2, IFI35, IFI6, IFITM2, IFITM3, IFT25, IFT27, IGFBP4, IKBIP, IKBKE, IKZF1, IKZF4, IL13, IL15RA, IL17RA, IL2RA, IL2RB, IL2RG, IL32, IL4I1, IL4R, IL6R, IL7R, ILK, IMPDH2, ING2, INIP, INO80C, IRF1, IRF2, IRF7, ITGA6, ITGAE, ITGAL, ITGB1, ITGB1BP1, ITGB3BP, ITPA, ITPR1, IZUMO4, JAGN1, JAK1, JAK3, JMJD4, JOSD2, JPT1, JUN, JUNB, KCNA3, KCNN4, KCTD7, KDELR2, KDSR, KIFC1, KLF2, KLHDC7B, KMT2C, KMT2E, KPNA2, KXD1, LAGE3, LAIR1, LAMTOR1, LAMTOR2, LAMTOR5, LAP3, LCP2, LDHA, LDHB, LEF1, LGALS1, LGALS3, LGMN, LIMA1, LIME1, LITAF, LMNB1, LMNB2, LPAR2, LPAR6, LPIN2, LPXN, LRR1, LRRC59, LRRC61, LSM1, LSM2, LSM3, LSM4, LSM5, LST1, LTA, LTAP1, LTB, LUC7L3, LY6E, LY9, LYAR, LYPLA2, LYRM4, MACROH2A1, MAD2L1, MAD2L2, MAF, MAGOHB, MAL, MAN1A1, MANF, MAP1LC3A, MAP2K3, MAP3K1, MAP3K13, MAPK13, MAPKAPK3, MARCKSL1, MAST4, MB21D2, MBNL1, MBOAT7, MBP, MCM4, MCM5, MCM6, MCM7, MCRIP2, MEA1, MED11, MGME1, MIF, MKI67, MMD, MOB1A, MOSPD3, MPC2, MPHOSPH6, MPHOSPH8, MPV17, MRPL10, MRPL11, MRPL13, MRPL14, MRPL17, MRPL18, MRPL20, MRPL21, MRPL22, MRPL28, MRPL32, MRPL35, MRPL36, MRPL37, MRPL40, MRPL41, MRPL47, MRPL51, MRPL52, MRPS15, MRPS16, MRPS18A, MRPS21, MRPS23, MRPS33, MRPS6, MSRB1, MT-ATP8, MT-CO3, MT-ND2, MT-ND3, MT-ND4, MT-ND4L, MT1E, MT2A, MTCH2, MTFP1, MTHFD1, MTHFD2, MTLN, MUS81, MYD88, MYDGF, MYL12B, MYL6, MYL6B, MYO1F, MYOM2, MZT2A, N4BP2L2, NAA20, NABP2, NACA, NAMPT, NANS, NARF, NASP, NBEAL1, NBPF15, NBPF19, NCAPG2, NCAPH, NCAPH2, NCDN, NCF1, NCF4, NCOA7, NCR3, NDC1, NDC80, NDFIP2, NDRG1, NDUFA1, NDUFA12, NDUFA2, NDUFA6, NDUFA8, NDUFAB1, NDUFB2, NDUFB3, NDUFB4, NDUFC2, NDUFS5, NDUFS6, NDUFV2, NECAP2, NEDD8, NENF, NETO2, NF2, NFKB2, NFKBIA, NFKBIB, NFKBIE, NFKBIZ, NHP2, NIN, NINJ1, NKG7, NKTR, NLRC3, NLRP1, NMB, NME1, NOP10, NOP16, NOP53, NOSIP, NPM3, NR1D2, NR2C2AP, NRM, NT5C, NTMT1, NUDT1, NUDT14, NUDT2, NUP62, NUSAP1, NUTF2, NXT1, OAS3, OAZ1, OCIAD2, OGT, ORMDL2, OSBPL8, OSM, OST4, OSTF1, OTULINL, OVCA2, OXNAD1, P2RY8, P4HA1, P4HB, PAG1, PAICS, PAIP2, PARD6A, PARK7, PARVB, PAXX, PBX4, PCBD1, PCBP2, PCLAF, PCNA, PCSK7, PDAP1, PDCD1, PDCL3, PDE4A, PDE4D, PDF, PDLIM7, PDXK, PDZD11, PEA15, PEX39, PFDN4, PFDN6, PFKP, PFN1, PGAM1, PGK1, PGP, PGRMC1, PHB1, PHF19, PHF3, PHF5A, PHLDA1, PHPT1, PHYKPL, PI16, PIGX, PIK3R1, PIM1, PKM, PKMYT1, PLAAT3, PLAAT4, PLEKHA2, PLEKHB2, PLGRKT, PLIN2, PLK1, PLK3, PLP2, PLPP1, PLSCR1, PMVK, PNISR, PNRC1, POLD2, POLE3, POLR1H, POLR2D, POLR2E, POLR2H, POLR2K, POLR2L, POLR3K, POMP, POP5, POP7, PPCDC, PPIA, PPIB, PPIF, PPIL1, PPIL3, PPP1CA, PPP1R14B, PPP1R16B, PPP1R18, PPP1R2, PPP2R5C, PPP4C, PPP5C, PRC1, PRDX1, PRDX3, PRDX4, PRDX5, PRDX6, PREB, PRELID1, PRKCD, PRMT2IP, PRNP, PRPS2, PRR13, PRRC2B, PRXL2C, PSENEN, PSIP1, PSMA5, PSMA6, PSMA7, PSMB1, PSMB10, PSMB2, PSMB3, PSMB4, PSMB6, PSMB8, PSMB9, PSMD1, PSMD2, PSMD3, PSMD8, PSME1, PSME2, PSME3, PSMG1, PSMG3, PTDSS1, PTGER2, PTMA, PTMS, PTPN7, PTPRC, PTPRCAP, PTRH1, PTTG1, PUM2, PXN, PYCARD, RAB11A, RAB11FIP1, RAB18, RAB1B, RAB24, RAB33A, RAB35, RAB37, RAB5IF, RAC1, RAC2, RACGAP1, RALA, RALB, RAMAC, RAN, RANBP1, RANGAP1, RAP1A, RAP1B, RASA3, RASGRP2, RASGRP3, RBL2, RBM25, RBM3, RBM39, RBM8A, RBPJ, RCCD1, RCSD1, REEP4, REEP5, RELB, RER1, RESF1, RFC4, RFWD3, RGS1, RGS10, RGS16, RHEB, RHNO1, RHOA, RHOF, RHOG, RIPOR2, RMI2, RNASEH2A, RNASET2, RNF114, RNF145, RNF149, RNF167, RNF181, RNF213, RNF4, RNPS1, ROMO1, RORA, RPA2, RPA3, RPIA, RPL10, RPL11, RPL13, RPL13A, RPL14, RPL15, RPL19, RPL21, RPL26, RPL26L1, RPL29, RPL3, RPL30, RPL32, RPL34, RPL35, RPL35A, RPL36AL, RPL37, RPL38, RPL39, RPL39L, RPL5, RPL6, RPL9, RPLP0, RPLP2, RPS13, RPS14, RPS15A, RPS19, RPS21, RPS23, RPS24, RPS25, RPS26, RPS27, RPS27A, RPS28, RPS29, RPS3, RPS3A, RPS6KB2, RPS7, RPS8, RRAS2, RRM1, RRM2, RRP7A, RSRP1, RTL8C, RTRAF, RUNX3, RWDD4, S100A10, S100A11, S100A6, S1PR1, SAMHD1, SAMSN1, SARAF, SATB1, SCAND1, SCML4, SCO2, SDC4, SDCBP, SDF2L1, SDF4, SDHC, SEC11C, SEC14L1, SEC61B, SEC61G, SELENOH, SELENOK, SELENOS, SELENOT, SEPHS1, SERF2, SERINC5, SERTAD1, SETD2, SF1, SF3B1, SF3B4, SFT2D1, SGCB, SGO1, SGO2, SGTA, SH2D2A, SH3BGRL3, SH3GLB1, SHISA5, SIPA1, SIT1, SIVA1, SKA2, SKIL, SLAMF1, SLBP, SLC16A3, SLC25A11, SLC25A19, SLC25A5, SLC39A1, SLC39A7, SLC39A8, SLC43A3, SLC50A1, SLC5A3, SLC61A1, SLC75A1, SLFN5, SLX9, SMAP1, SMC2, SMCHD1, SMDT1, SMG1, SMIM12, SMIM19, SMIM29, SMS, SNAPIN, SNF8, SNRNP25, SNRPA1, SNRPB, SNRPC, SNRPD1, SNRPE, SNRPF, SNRPG, SNX10, SNX9, SOCS1, SOCS2, SOCS3, SON, SORL1, SPAG7, SPATS2L, SPINT2, SPN, SPOCK2, SPPL2A, SRA1, SRGN, SRI, SRP14, SRSF11, SRSF3, SRSF5, SSNA1, STARD3NL, STARD4, STAT1, STING1, STIP1, STK38, STK4, STMN1, STN1, STOML2, STX11, SUB1, SUMO1, SUMO2, SUN2, SUPT4H1, SURF4, SYNGR2, SYS1, SYTL1, SYTL3, SZRD1, TAB2, TAGLN2, TAP1, TBC1D1, TBCA, TC2N, TCAF2, TCF19, TCF7, TEDC1, TESC, TEX30, TFDP1, TFPT, TFRC, THEMIS, THOC6, THOC7, THOP1, TIMELESS, TIMM10, TIMM13, TIMM17A, TIMM23, TIPRL, TK1, TLE5, TLK1, TLNRD1, TMC8, TMED1, TMED9, TMEM106C, TMEM109, TMEM120A, TMEM123, TMEM126A, TMEM141, TMEM147, TMEM14A, TMEM14C, TMEM156, TMEM167A, TMEM179B, TMEM205, TMEM208, TMEM256, TMEM258, TMEM50A, TMEM70, TMSB10, TMSB4X, TMUB1, TNF, TNFAIP3, TNFRSF12A, TNFRSF14, TNFRSF18, TNFRSF1B, TNFRSF4, TNFSF8, TNIP1, TNIP2, TNRC6B, TOB1, TOMM22, TOMM40, TOMM5, TOMM7, TOP2A, TOR2A, TPI1, TPM3, TPM4, TPMT, TPRKB, TPT1, TPX2, TRAF2, TRAF3, TRAF3IP3, TRAF4, TRIB2, TRIM69, TRMT112, TROAP, TRPT1, TSC22D3, TSPAN17, TSPAN3, TSR3, TTC14, TTC3, TTC7A, TUBA1B, TUBA1C, TUBB, TUBB4B, TUBG1, TUT4, TXN, TXN2, TXNDC12, TXNDC17, TXNIP, TYMP, TYMS, UBAC1, UBALD2, UBB, UBE2A, UBE2C, UBE2D3, UBE2J1, UBE2L3, UBE2L6, UBE2M, UBE2N, UBE2S, UBE2T, UBE2Z, UCK2, UEVLD, UFD1, UHRF1, UNC119, UPP1, UQCC2, UQCRB, UQCRC1, UQCRFS1, UQCRH, UQCRQ, UROD, VAMP4, VAMP5, VASP, VCL, VDAC1, VDAC3, VDR, VGLL4, VMP1, VPS25, VTI1B, WARS1, WASHC3, WDR54, WDR76, WDR77, WSB2, XTBD1, YDJC, YEATS4, YIF1B, YWHAB, YWHAH, YWHAQ, ZC3H12A, ZC3H12D, ZDHHC12, ZDHHC16, ZDHHC18, ZDHHC24, ZEB2, ZFP36L2, ZNF101, ZNF638, ZNRD2, ZNRF1, ZPR1, ZRANB2, ZWILCH, ZWINT
Column: NIHMS1546021-supplement-SourceData_ExtDat_Fig4.xlsx-ED_Fig_4c-Unnamed_0

Genes (1403): A2M, ABCC1, ABHD2, ABHD8, ABL2, ACADVL, ACE, ACO1, ACO2, ACOT13, ACOT7, ACOT9, ACP1, ACSL5, ACTB, ACTG1, ACTN1, ACVRL1, ADA2, ADAM15, ADAM28, ADAM8, ADAP2, ADGRE2, ADGRE5, ADM, ADO, ADPGK, ADRM1, AGPAT2, AGTRAP, AHCY, AHNAK, AIFM2, AIMP2, AK2, AK4, AK6, AKIRIN2, AKR1A1, ALAS1, ALDH1A1, ALDH1A2, ALDOA, ALG3, ALG5, ALOX15, ALOX5AP, AMD1, AMPD2, ANAPC11, ANGPTL4, ANPEP, ANTKMT, ANXA1, ANXA11, ANXA2, ANXA4, AP1S1, AP2A1, AP2S1, AP5B1, APEX2, APOC1, APOE, APOL1, APOL3, APOL4, APOO, APP, APRT, AQP9, ARF1, ARF4, ARF5, ARHGAP10, ARHGAP31, ARHGEF10L, ARID5A, ARL1, ARL4A, ARL4C, ARL8B, ARLN, ARMC9, ARPC1B, ARPC2, ARPC3, ARPC5L, ARRDC4, ASAH1, ASAP1, ASPH, ATF3, ATF5, ATG101, ATG5, ATOX1, ATP1B3, ATP2A2, ATP5F1B, ATP5MC1, ATP5MC3, ATP5MF, ATP5MG, ATP5MJ, ATP5MK, ATP5PF, ATP6V0B, ATP6V0C, ATP6V0E1, ATP6V1D, ATP6V1E1, ATP6V1F, ATP6V1G1, ATRAID, AUP1, B2M, B3GAT3, B4GALT5, BACC1, BAG1, BAK1, BANF1, BATF3, BCCIP, BCKDK, BCL2A1, BCL3, BHLHE40, BID, BIRC3, BLOC1S1, BLOC1S4, BLVRA, BMAL2, BMF, BOLA3, BSG, BST2, BTF3L4, BTG3, C11orf58, C12orf57, C14orf119, C17orf58, C19orf53, C1QBP, C1RL, C1S, C1orf122, C1orf54, C5AR1, C5orf15, C6orf62, CA2, CACYBP, CALHM6, CALM1, CALM2, CALR, CALU, CAMK1, CAMK1D, CAMTA1, CAP1, CAPG, CASP7, CASS4, CBR1, CBX5, CBX6, CCDC12, CCDC124, CCDC167, CCDC28B, CCL13, CCL17, CCL18, CCL2, CCL22, CCL23, CCL24, CCL3, CCL4, CCL4L2, CCL5, CCL8, CCND2, CCR5, CCT2, CCT5, CCT6A, CCT7, CCT8, CD14, CD151, CD163, CD163L1, CD209, CD274, CD276, CD2BP2, CD36, CD37, CD40, CD44, CD47, CD53, CD58, CD63, CD74, CD83, CD84, CDA, CDC123, CDC42EP1, CDC42SE1, CDK2AP2, CDK4, CDKN1A, CEBPD, CFL1, CHCHD1, CHCHD10, CHCHD2, CHCHD4, CHCHD5, CHCHD7, CHI3L1, CHIC2, CHLSN, CHMP2A, CHMP4B, CHMP5, CHST11, CIAO2B, CIB1, CISD3, CISH, CLEC4A, CLEC4E, CLEC4G, CLEC7A, CLIC1, CLIC4, CLPP, CLTA, CLTB, CMC1, CMC2, CMTM6, CNIH4, COA1, COA3, COA4, COA6, COMMD4, COMMD5, COMMD7, COMT, COPG1, COPS3, COPS5, COPS7A, COPZ1, CORO1C, COX17, COX20, COX5A, COX5B, COX6A1, COX6B1, COX6C, COX7A2, COX7A2L, COX7B, COX8A, COXFA4, COXFA4L3, CREB3, CRIP1, CSF1, CSF2RA, CSF2RB, CSRNP1, CSRP1, CST7, CSTA, CSTB, CTNNAL1, CTNS, CTSB, CTSC, CTSD, CTSH, CTSL, CTSS, CXCL16, CXCL5, CXCL9, CXorf38, CYB5A, CYB5R3, CYBA, CYC1, CYCS, CYFIP1, CYP27B1, CYSTM1, DAB2, DAD1, DBI, DBNL, DCAF13, DCSTAMP, DCTPP1, DCUN1D3, DCXR, DDA1, DDOST, DDRGK1, DDT, DDX21, DECR1, DERL2, DESI1, DHRS4, DHRS4L2, DHRS7B, DMAC1, DMXL2, DNAJA1, DNAJB11, DNAJB6, DNAJC15, DNAJC25-GNG10, DNAJC3, DNAJC7, DNASE2, DNMT1, DNPH1, DNTTIP1, DPEP2, DPH3, DPM2, DPM3, DR1, DRAM1, DRAP1, DUSP5, DYNLL1, DYNLRB1, DYNLT1, EBI3, EBNA1BP2, EDEM1, EDF1, EEF1A1, EGLN3, EGR2, EHD4, EIF1B, EIF2S2, EIF4A3, EIF4E2, EIF5A, EIF6, ELOC, ELOVL1, ELOVL5, ELP5, EMC4, EMC6, EMC7, EMD, EML4, EMP3, ENO1, ENPP2, ENY2, EPAS1, EPOP, EPSTI1, ERCC1, ERH, ERI1, ERO1A, ERP44, ETFA, ETHE1, ETV5, ETV6, EXOSC4, EXOSC5, EXOSC7, EYA3, F3, FADS1, FADS2, FAM162A, FAM174C, FAM20A, FAM32A, FAM3A, FBP1, FBXO6, FCER1G, FCER2, FCGR2B, FCHO1, FDPS, FDX1, FGL2, FGR, FHL3, FHOD1, FIBP, FIS1, FKBP1A, FKBP1C, FKBP2, FKBP4, FKBP5, FLAD1, FLNA, FLOT2, FLT1, FLVCR2, FNDC3B, FOSL1, FOSL2, FRMD4A, FSCN1, FTL, FUCA1, FUCA2, FUNDC2, FUOM, FURIN, FXYD2, FYB1, G0S2, G6PD, GABARAP, GABARAPL2, GADD45G, GAPDH, GAS2L1, GAS7, GASK1B, GBP1, GCSH, GET3, GET4, GFER, GGT5, GK, GLA, GLIPR2, GLRX2, GLRX3, GM2A, GMPPB, GNA15, GNAI2, GNAS, GNB2, GNG10, GNG5, GP1BA, GPI, GPNMB, GPR84, GPX1, GPX4, GRAMD1A, GRB2, GRINA, GRIPAP1, GRK2, GRSF1, GSN, GSTO1, GSTP1, GTF2A2, GTF2E2, GTF2H5, GTF3C6, H2AZ1, H3-3B, HAGH, HAX1, HBEGF, HCAR3, HCCS, HCFC1R1, HCK, HCST, HDAC2, HDHD5, HIF1A, HIGD1A, HINT1, HINT2, HK3, HLA-B, HLA-C, HLA-DMA, HLA-DOA, HLA-DPA1, HLA-DPB1, HLA-DQA1, HLA-DQA2, HLA-DQB1, HLA-DQB2, HLA-DRA, HLA-DRB1, HLA-DRB5, HLA-F, HLA-G, HLX, HMG20B, HMGA1, HMGN4, HMOX1, HMOX2, HSBP1, HSD11B1, HSD17B10, HSD3B7, HSP90AA1, HSP90AB1, HSPA4, HSPA5, HSPA8, HSPB1, HSPD1, HSPE1, HSPH1, HTATIP2, HYOU1, ICAM1, IDH3A, IDI1, IER3, IFI30, IFI35, IFITM3, IFNGR2, IFRD2, IGF1, IGFLR1, IGSF6, IKBKG, IL15RA, IL17RA, IL18BP, IL1R2, IL1RN, IL27RA, IL2RG, IL3RA, IL4I1, IL6, IL7R, ILF2, IMP3, IMP4, INHBA, INSIG1, IQGAP2, IRF1, IRF4, ISCA2, ISOC2, ITGA5, ITGAM, ITGB1BP1, ITGB2, ITM2B, JAGN1, JOSD2, JUN, JUNB, KARS1, KAT8, KCNMA1, KCNN4, KCTD12, KDELR2, KGD4, KIAA0930, KIFC3, KMO, KXD1, LACC1, LAD1, LAGE3, LAMP3, LAMTOR1, LAMTOR2, LAMTOR5, LAP3, LAPTM5, LDHA, LGALS2, LGALS3, LGMN, LILRA1, LILRA6, LILRB1, LILRB4, LIMK1, LIMS1, LITAF, LMAN1, LMAN2, LPAR6, LPCAT3, LRP10, LRP12, LRRC59, LRRC61, LRRFIP2, LSM1, LSM2, LSM4, LSM5, LSM6, LSM7, LSP1, LTV1, LY6E, LY75, LYAR, LYPD3, LYRM1, LYZ, M6PR, MAD2L2, MAFB, MAFF, MAGOH, MALSU1, MAN2B1, MANF, MAOA, MAP1LC3A, MAP1S, MAP2K1, MAP3K1, MAP3K13, MAPK13, MAPKAPK3, MARCKS, MARCKSL1, MATK, MCEMP1, MCL1, MCRIP2, MCRS1, MDH1, MDH2, MEA1, MEAF6, MED8, MESD, METRNL, METTL1, METTL22, METTL5, MFHAS1, MFSD12, MGAT2, MGLL, MGST1, MGST3, MICALL2, MICOS10, MICOS13, MIF, MLEC, MLF2, MLX, MLXIPL, MMAB, MMP14, MMP9, MOB3B, MPDU1, MPG, MPHOSPH6, MPV17, MRAS, MRC1, MREG, MRPL11, MRPL13, MRPL14, MRPL15, MRPL17, MRPL18, MRPL21, MRPL23, MRPL24, MRPL27, MRPL28, MRPL36, MRPL37, MRPL4, MRPL40, MRPL41, MRPL47, MRPL51, MRPL52, MRPL54, MRPL55, MRPL57, MRPL58, MRPS12, MRPS14, MRPS15, MRPS16, MRPS18A, MRPS18C, MRPS21, MRPS23, MRPS25, MRPS28, MRPS33, MRPS6, MRPS7, MS4A6A, MS4A7, MSANTD3, MSC, MSR1, MSRA, MSRB1, MT-ATP8, MT-CO1, MT-CO2, MT-CO3, MT-CYB, MT-ND2, MT-ND6, MT2A, MTCH2, MTF1, MTFP1, MTHFD2, MTLN, MTX1, MVB12A, MVP, MYDGF, MYG1, MYL12A, MYL12B, MYL6, MYO1C, MYO1E, MYO5A, MYO9B, MYOF, MZT1, N4BP1, NAA20, NAA50, NAAA, NAGPA, NANS, NAP1L1, NAPA, NBDY, NBPF14, NBPF19, NCBP2, NCF2, NCF4, NCLN, NCOR2, NDUFA1, NDUFA12, NDUFA5, NDUFA6, NDUFA8, NDUFA9, NDUFAB1, NDUFAF3, NDUFAF4, NDUFB2, NDUFB3, NDUFB6, NDUFB7, NDUFB9, NDUFC1, NDUFC2, NDUFS3, NDUFS5, NDUFS6, NDUFS7, NDUFS8, NDUFV2, NDUFV3, NECTIN2, NEDD8, NEK6, NFKB2, NFKBIA, NFKBIE, NGRN, NHP2, NIBAN1, NIBAN2, NIFK, NIT2, NKIRAS2, NME1, NOC2L, NOP10, NOP16, NOPCHAP1, NPL, NPTN, NRBF2, NRP1, NRROS, NT5C, NTMT1, NUBP1, NUDC, NUDT22, NUDT5, NUTF2, NXT1, ODC1, OLR1, ORMDL1, ORMDL2, OSCAR, OSGIN2, OSTC, OSTF1, OTUB1, OVCA2, P4HB, PACSIN2, PAGR1, PAPSS2, PARK7, PARVB, PAXX, PBDC1, PCBD1, PCBP1, PCK2, PDCD1LG2, PDCD2, PDCD5, PDCD6, PDIA3, PDIA6, PDK4, PDLIM4, PDLIM7, PDSS1, PDXK, PDZD11, PEA15, PEF1, PES1, PEX11B, PEX2, PFDN1, PFDN2, PFKP, PFN1, PGAM1, PGD, PGK1, PGM2, PHB1, PHLDA2, PHPT1, PIGH, PIGX, PILRA, PIM1, PIM3, PIN1, PKM, PLA2G7, PLAUR, PLEC, PLGRKT, PLP2, PLPP3, PLPP5, PNP, POLD2, POLD4, POLDIP2, POLE4, POLR2F, POLR2G, POLR2K, POLR3K, POMP, POP4, POP7, POU2F2, PPA1, PPCS, PPIA, PPIB, PPID, PPIF, PPM1M, PPP1R11, PPP1R15A, PPP1R15B, PPP1R18, PPP1R7, PRAG1, PRDX1, PRDX2, PRDX4, PRDX5, PRDX6, PRELID1, PRELID3B, PRKCD, PRMT1, PRXL2C, PSAP, PSENEN, PSMA3, PSMA4, PSMA5, PSMA6, PSMA7, PSMB1, PSMB10, PSMB2, PSMB3, PSMB4, PSMB5, PSMB6, PSMB8, PSMB9, PSMC1, PSMC2, PSMC3, PSMC4, PSMD1, PSMD11, PSMD3, PSMD4, PSMD7, PSMD8, PSMD9, PSME1, PSME2, PSME3, PSMF1, PSTPIP1, PSTPIP2, PTAFR, PTGER2, PTGES2, PTGES3, PTGR1, PTGS1, PTMA, PTMS, PTP4A1, PTPMT1, PTPN1, PTPN6, PTPN7, PTPRC, PTPRE, PTRH2, PUF60, QPCT, QSOX1, RAB10, RAB11A, RAB13, RAB1A, RAB20, RAB24, RAB2A, RAB34, RAB5A, RAB5IF, RAB6A, RALA, RALGDS, RAMAC, RAN, RANBP1, RANGRF, RAP1B, RASAL2, RBCK1, RBIS, RBM3, RBM8A, RBP1, RBP7, RBPJ, RBX1, RCN1, RCN3, REEP3, REEP5, RELB, RER1, RESF1, RFTN1, RFX5, RGCC, RGS18, RHBDD2, RHBDF2, RHEB, RHOA, RHOF, RILP, RIPK2, RNASE1, RNASEH2C, RNASEK, RNF130, RNF181, RNF24, RNF7, RNH1, RPA3, RPL12, RPL13, RPL13A, RPL21, RPL23, RPL26, RPL26L1, RPL27A, RPL3, RPL34, RPL37, RPL37A, RPL39, RPL6, RPL9, RPLP2, RPN1, RPS10, RPS12, RPS15A, RPS19BP1, RPS23, RPS24, RPS26, RPS27, RPS27L, RPS3A, RPS4X, RRBP1, RRP1, RRP7A, RTRAF, RUVBL1, S100A10, S100A11, S100A6, S100A8, S1PR2, SAMHD1, SAP18, SAT1, SCAMP3, SCIMP, SCNM1, SCO2, SDC4, SDCBP, SDF2L1, SDF4, SDHB, SDHD, SEC11C, SEC13, SEC61A1, SEC61B, SEC61G, SEH1L, SEL1L, SELENOH, SELENOK, SELENOM, SELENOP, SELENOS, SELENOT, SELENOW, SEPHS2, SERF2, SERPINA1, SERPINE1, SERPING1, SERTAD1, SF3A3, SF3B1, SF3B2, SF3B4, SFT2D1, SGPL1, SH2B2, SH3BGRL3, SH3BP1, SHFL, SHKBP1, SIGLEC1, SIGLEC10, SIGLEC12, SIL1, SKP1, SLAMF1, SLAMF7, SLAMF8, SLC11A1, SLC12A5, SLC15A3, SLC16A3, SLC18B1, SLC20A1, SLC25A25, SLC25A40, SLC27A3, SLC2A3, SLC2A6, SLC31A2, SLC33A2, SLC35B1, SLC39A1, SLC39A6, SLC3A2, SLC40A1, SLC41A2, SLC44A1, SLC50A1, SLC52A2, SLC5A3, SLC75A1, SLC7A11, SLIRP, SMAD7, SMCO4, SMIM12, SMIM26, SMIM29, SNAI3, SNAPIN, SNN, SNRPA1, SNRPB, SNRPB2, SNRPD1, SNRPD3, SNRPE, SNRPF, SNRPG, SNU13, SNX10, SNX17, SNX3, SNX8, SOCS1, SOCS2, SOCS3, SOD1, SORL1, SPAG7, SPATS2L, SPCS1, SPCS2, SPHK1, SPI1, SPINT1, SPINT2, SPN, SPOCD1, SPP1, SPPL2A, SPR, SPRED1, SPRED2, SQLE, SQOR, SRA1, SRC, SRGN, SRI, SRM, SRP14, SRSF9, SSBP1, SSNA1, SSU72, ST3GAL5, ST6GALNAC4, STAB1, STAC, STARD7, STAT1, STOML2, STX4, STXBP2, STYXL1, SUB1, SUCLG1, SUCNR1, SULF2, SUMO1, SUPT4H1, SURF4, SUSD6, SYNGR2, SYT17, SZRD1, TAGLN2, TALDO1, TAP1, TAP2, TAPBP, TBC1D7, TBCA, TBCB, TBL2, TERF2IP, TEX30, TGFA, TGM2, THEMIS2, THOC6, THOC7, THOP1, TIFAB, TIMCC, TIMM10, TIMM13, TIMM17A, TIMM17B, TIMM50, TIMM8A, TIMM8B, TIMP1, TIPRL, TM9SF2, TMED10, TMED2, TMED3, TMED4, TMED5, TMED9, TMEM126A, TMEM138, TMEM141, TMEM14C, TMEM165, TMEM167A, TMEM176A, TMEM176B, TMEM179B, TMEM205, TMEM208, TMEM258, TMEM273, TMEM35B, TMEM51, TMEM70, TMEM87B, TMSB10, TMSB4X, TMT1A, TNF, TNFAIP2, TNFAIP3, TNFRSF12A, TNFRSF4, TNFSF13, TNFSF13B, TNFSF14, TNIP1, TNIP2, TOLLIP, TOMM22, TOMM40, TOMM5, TOR1A, TOR4A, TP53I11, TPI1, TPM4, TPMT, TPP1, TPT1, TRABD, TRADD, TRAF1, TRAF7, TRAP1, TRAPPC1, TRAPPC2L, TRAPPC3, TRAPPC5, TREM2, TRIM47, TRIM56, TRMT112, TRPV2, TSLIG1, TSPAN3, TSPAN33, TSPO, TTC39B, TUBA1A, TUBA1B, TUBA1C, TUBB, TUBB4B, TUBB6, TVP23A, TWF2, TXN, TXN2, TXNDC17, TXNIP, TXNL1, TYMP, TYROBP, UBB, UBC, UBE2A, UBE2D1, UBE2E1, UBE2E2, UBE2F, UBE2I, UBE2J1, UBE2L6, UBE2N, UBE2V2, UBL5, UCK2, UFM1, UGP2, UPP1, UQCC2, UQCRC1, UQCRC2, UQCRFS1, UQCRH, UQCRHL, UTRN, VAC14, VAMP5, VASP, VCP, VDAC1, VDAC2, VDAC3, VDR, VIM, VMA12, VMO1, VOPP1, VPS26C, WARS1, WASHC3, WDR1, WSB2, WWP1, XBP1, XXYLT1, YBX1, YIF1A, YWHAG, YWHAH, YWHAQ, ZDHHC24, ZEB2, ZFP36L2, ZNF358, ZNF593, ZNF704, ZNF706, ZNFX1, ZNHIT1, ZNRD2, ZZEF1
Column: NIHMS1546021-supplement-SourceData_ExtDat_Fig4.xlsx-ED_Fig_4e-Unnamed_0

Genes (21): CCL4, CCL5, CCR10, CCR4, CCR7, CCR8, CD226, CD27, CD44, COPA, CXCR3, CXCR4, DPP4, EPHA4, GRN, MIF, NAMPT, RIPK1, SSR1, SSR4, VIPR1
Column: NIHMS1546021-supplement-SourceData_Fig2.xlsx-Fig_2c-Unnamed_0

Genes (27): ACKR1, CCL1, CCL11, CCL17, CCL19, CCL20, CCL21, CCL22, CCL27, CCL28, CCL5, CCR5, CD70, CORT, CXCL12, CXCL2, CXCL9, EFNA1, EFNA4, GIP, GNB1, HBEGF, LTA, PTF1A, PVR, TNF, VIP
Column: NIHMS1546021-supplement-SourceData_Fig2.xlsx-Fig_2c-Unnamed_1

Paper: PMC7105105 (part 1 of 4)
